Paper: PMC11317741
Gene lists read by software from the paper's tables and supplementary files (Rummagene). Names were converted to human gene symbols, whatever the organism studied; row order is not kept.

Column: FSN3-12-5979.nxml-TABLE_3-Variables
Genes (8): OCA2, TG, PRL, HSD11B1, TBXT, BRD2, PLOD1, AMH
